Gene lists read by software from the paper's tables and supplementary files (Rummagene). Names were converted to human gene symbols, whatever the organism studied; row order is not kept.

Genes (12): CPEB4 HNRNPDL HNRNPH2 MSI2 ILF2 PRR3 RC3H1 HNRNPL HNRNPH1 BOLL HNRNPA2B1 HNRNPA1
Column: NIHMS2212248-supplement-3.xlsx-C_-_RBP_enrich_PullDown-1-Unnamed_1

Genes (24): RBM15B SRSF8 HNRNPCL1 PABPN1L RBM6 ESRP2 EIF4B TRA2A FUS EWSR1 SAMD4A SFPQ PUM1 MBNL1 SRSF7 FXR2 A1CF IGF2BP2 SRSF5 HNRNPLL HNRNPU PCBP2 RBM45 KHDRBS3
Column: NIHMS2212248-supplement-3.xlsx-F_-_RBP_enrich_PullDown-2-Unnamed_1

Paper: PMC13679678
